Paper: PMC9240606
Source: Rummagene, which extracts columns of genes from supplementary tables. Genes are given as human symbols even where the study used another organism, and not in the table's order.

Column: fphar-13-863532.nxml--Gene
Caption: (GATA3), IL-10, RORγt, nuclear factor-kappa B inhibitor alpha (IκBα), and IL-17A are shown in **Table 2**  Primers used in this study for RT-PCRGAPDHTNF-αIRF1T-betSTAT1STAT3STAT4STAT6GATA3IL-10RORγtIκBαIL-17A
Genes (10): GAPDH, GATA3, IL10, IL17A, IRF1, STAT1, STAT3, STAT4, STAT6, TBX21
